Source: Rummagene, which extracts columns of genes from supplementary tables. Genes are given as human symbols even where the study used another organism, and not in the table's order.

Genes (58): ACADM AMBP AP2S1 APBB3 ATG3 BAX BDH2 C1QB CBR3 CCL3 CD47 CD69 DAPK2 DCXR FIS1 GGCT GP1BA GPX1 GRHPR GRK6 GSTA1 GSTA2 GSTM2 ICAM1 IL10 IRF3 ITK KAT5 KIF2A LAG3 LXN MYLK NCF1 NCOA4 NCOR1 NPC2 NPY NR1D1 PDIA3 PRL PYGL RAB28 RAF1 RAP2A RHOU RIGI SDC4 SDF2 SPC25 STAT3 SUMO1 TDG TLR4 TOP2A TRPV2 UBA1 UCK2 VPS54
Column: 12967_2019_Article_1838.nxml--Protein_name
Caption: We queried 853 up-regulated genes (LogFC ≥ **1**)  177 of the potential targets with docking score > 6.0MMP3ISG15TPRKBMMP12PAOXACY1JAK3JMJD6LY86TLR1CUTAPIM1EVLTLR6GATMPCSK9APOMGLB1ISG20RGS10VDRCCND1MMP14TNNI2KIF11DCKAHSPNR1H2FCHO2NQO2RGS3AQP1MMP8MKL1PTPREGET4XDHTESCGNA12YKT6ARAFSGOL1PPM1AHIP1RLBPRXRBGDI1PTPRCENO1WNK1CATPGAM1DDX47PSIP1ANXA1GSTP1RAB1B

Genes (59): AGFG1 ALDH2 ANXA3 ARF4 BST2 CASP8 CCL2 CCL8 CD14 CDK9 CSF3R DAPP1 DDIT4 DOK1 EFNA5 EP300 ETFA EXOC2 FUS GAS6 GGA1 HVCN1 IL12A IL23A IL2RG IL6R IPMK LMNA LRRK2 LTC4S MAFG MEFV MGST1 MIF MMP13 MTSS1 NCK1 NT5C OGT PADI4 PDE6D PPOX PRDX1 PRG2 PRPS1 RALA RBM12 RNF4 RRAS SCP2 SNX17 SOCS3 SRSF1 STIP1 TGM3 THYN1 TIMP2 TREX1 UCHL5
Column: 12967_2019_Article_1838.nxml--Protein_name_1

Genes (57): ACY1 AHSP ANXA1 APOM AQP1 ARAF CAT CCND1 CUTA DCK DDX47 ENO1 EVL FCHO2 GATM GDI1 GET4 GLB1 GNA12 GSTP1 HIP1R ISG15 ISG20 JAK3 JMJD6 KIF11 LBP LY86 MMP12 MMP14 MMP3 MMP8 MRTFA NQO2 NR1H2 PAOX PCSK9 PGAM1 PIM1 PPM1A PSIP1 PTPRC PTPRE RAB1B RGS10 RGS3 RXRB SGO1 TESC TLR1 TLR6 TNNI2 TPRKB VDR WNK1 XDH YKT6
Column: 12967_2019_Article_1838.nxml--Protein_name_2

Paper: PMC6423780
